Paper: PMC13712703
Source: Rummagene, which extracts columns of genes from supplementary tables. Genes are given as human symbols even where the study used another organism, and not in the table's order.

Column: ppat.1014701.s007.xlsx-Sheet1-Unnamed_2
Genes (58): AARS2 AIMP1 ATP5F1C ATXN2 BYSL BZW2 CDC73 CEBPZ CHD1L CLUH CRTAP CYFIP1 DCTN1 DDB1 DHX38 DHX57 DIMT1 DNMT1 EIF2AK2 ERO1A FLII GNAS H2AZ1 HSD17B11 IGF2BP2 IPO8 MARK2 MARK3 MATR3 MTHFD1 MTHFD1L NOC2L PABPC1 PABPC4 PDCD4 PDCD6IP PDHB PES1 PFN1 PHB2 POLR3A PPP1CA PSMD1 RACGAP1 RBM25 RBM39 RBM4B RPS20 RPS9 SLX9 SRM TALDO1 TNPO3 UBA1 UQCRC2 USP7 XPO5 YARS1

Column: ppat.1014701.s007.xlsx-Sheet1-Unnamed_6
Genes (59): ACO1 API5 APRT ATP5MF BANF1 CALU CAPRIN1 CDKN2A COPG2 COPZ1 CPSF2 DARS2 DDX10 DDX19B DFFA DHCR7 DNAJA1 ERLIN2 EXOC2 FUBP3 G3BP2 GNL3L H1-10 HLTF IPO9 MAP1S MAPRE1 MRPS18B MYL6 MYO6 NOM1 NOP56 NUDC NUP98 PDK1 PGM3 PLOD3 PPAT PPME1 PRKRA PTDSS1 PTPN1 RAB14 RAB15 RHOC RIOK1 RRP1 SLC25A1 SMARCA5 SNW1 SUCLA2 TRIP4 TTLL12 TXNDC5 UBE2S UTP15 VAPB YTHDC1 ZNF598
